Source: Rummagene, which extracts columns of genes from supplementary tables. Genes are given as human symbols even where the study used another organism, and not in the table's order.

Genes (6): FLG, ZNF750, TBC1D24, AS3MT, MSMO1, CARD11
Column: Table_5.XLSX-Sheet-Approved_Symbol
Caption: Click here for additional data file

Genes (7): SOCS3, MSMO1, CARD11, FLG, ZNF750, AS3MT, TBC1D24
Column: Table_5.XLSX-Sheet1-AS3MT
Caption: Click here for additional data file

Genes (296): CDK4, CXCL8, NOS2, IGF1, MGLL, CREB1, PCK1, TUBB3, VDR, GH1, AQP9, HPGD, SHBG, BIRC5, CCND1, NR1H3, MAP2, CCN2, PIM3, TP53, CA7, BGLAP, ESR1, FOXA1, THBD, CYP19A1, HOXA1, MDM2, DRD2, FGF8, SRD5A2, RETN, PTGS1, GRM2, HSD11B2, CASP3, CYP7A1, MTNR1B, ANXA2, HTR2B, ITGB2, SERPINF1, FOLR2, BACE1, ABCB1, PTGS2, IL12B, CYP1B1, PRKCA, HPSE, CHEK2, SP1, SLC6A2, HGF, COL1A2, TSPOAP1, MAP2K2, NRL, CETP, AKT1, AKR1C3, TNFSF10, MEIS1, TNC, CDK2, NANOS2, BCL2A1, CHAT, RBP1, TGM1, ALOX15, IKBKB, SMAD3, IFNG, WT1, ALPL, RXRB, INHBA, PRKCB, F3, ACACB, KRT10, CASP9, TNFRSF10B, PFKFB3, FZR1, AURKA, BCL2L1, DNM1, TH, BRD4, RORB, TIMM9, ITGAL, VIM, UCP1, CTNNB1, ALDH1A2, NFE2L2, PML, TFRC, AVPR1A, EPHX1, DHCR7, CEBPB, HDAC6, ID2, PTPN1, KRT7, TGFB3, KRT19, DHRS9, CCNE1, METAP2, IFNB1, GLYAT, ROCK2, SLC5A5, MTNR1A, CNR2, MAPK14, HSD11B1, MMP9, NR6A1, IGFBP3, ALDH1A1, AR, MMP2, ZMYND8, COL4A2, ALDH1A3, CDH1, ESR2, CNR1, HBEGF, C3, GFAP, ARL6IP5, NCOA3, SPP1, STRA8, SGPP1, BTG2, MAPT, IRF1, SUMO1, SGK1, MAPK3, BAX, BRD3, HDAC1, IVL, MPO, BCL2, CXCL12, LRAT, IL4, RORC, TBXAS1, CYP3A4, IL1B, COL1A1, DAND5, IDH1, LY6E, MCL1, BMP4, TGM2, GATA6, FBF1, RARB, AQP7, SIGMAR1, MGAT5, FAS, ROCK1, PLA2G1B, ACTA2, RELA, RET, GSK3B, INS, ALB, RB1, RARG, TGFB1, S1PR1, RPS6KA5, IL6, CEBPA, SMAD2, CSNK1D, PDCD4, S100A9, ADAM10, F2R, CAT, MAP2K1, RORA, CRABP2, CCND3, ADORA2A, ABCA1, COL2A1, PIM1, CDKN1A, TNF, AURKB, CYP24A1, PARP1, CYP26A1, MEOX1, IL2, ALOX5AP, SOX9, S100A8, IL10, CYP26C1, CHRM1, RXRG, FBN2, CXCR3, RHOB, FGF2, ADORA3, SHH, CYP26B1, DHRS3, KRT18, CA1, SRD5A1, MAPK1, IGF2, FOS, CD44, MYC, MEIS2, RBP4, ICMT, ICAM1, LTB4R, APP, MAP4K4, HMOX1, KRT8, AHR, S1PR3, JUN, NR1I3, PLA2G2A, ITGAM, CA2, RXRA, CCL2, MAPK11, FN1, SPI1, MEX3D, ADRA2B, TOP2A, CA4, CDKN1B, NR1H2, PYGL, PLAT, PPARG, TBXA2R, CD1D, PRKCE, IFIT3, CYP1A1, ANXA1, TERT, VEGFA, BRD2, STAT1, STS, PDPK1, TGFB2, POU5F1, CEBPE, NPHS1, TGFBR2, RPE65, EPHX2, CHUK, ACTG2, ADORA1, PLAAT4, CASP7, HDAC4, CD38, EGFR, ARID4A, FASN, NR2C1
Column: Table_4.XLSX-drug-RARA
Caption: Click here for additional data file

Genes (199): CCL18, NLRP3, CD69, XIAP, TXN, RARA, CSF3, CARD11, IL13, HSP90AA1, CYP1A1, MAPK8, ITGB3, CAMP, TLR4, MAPK3, IL10, SOCS3, GSR, IKBKB, GATA3, HLA-G, NR3C1, HIF1A, DNMT1, ALB, MIF, HLA-B, CYP1B1, IL1B, KRAS, BCL2, PCNA, VEGFA, BID, TGFB1, TNFRSF1A, PRKCD, ICOS, STAT5B, TLR9, FAS, AHR, SELL, CSF2, PIK3CA, LORICRIN, HLA-A, ESR1, CXCR4, IRF1, F2RL1, TNFRSF10A, CAT, PTGS2, MTOR, IL3, CXCL10, IL2RA, HRH1, SOD1, EDN1, SELP, SRC, SYK, PPBP, CCL11, CD4, MAPK14, FLG, CCL20, BRCA2, SOCS1, IFNG, KRT16, TACR1, NOS3, MAP2K1, ICOSLG, MMP2, F3, LTA, TNFSF10, PSMB4, IL1R1, CXCL12, IGF1, CASP8, HLA-DQB1, PSMB9, CXCL8, IL4, AKT1, GSTT1, IL1A, CCL4, NOS2, CYP3A4, ICAM1, JUN, IL16, MMP1, BCL2L1, EGR1, CCL2, FASLG, SPP1, EPO, FOXP3, TNFAIP3, HMOX1, GSTM1, SELE, MAPK1, ATM, IVL, CD28, ABCB1, ITK, NFKB1, IRAK1, NGF, MSMO1, CCR6, KITLG, FOS, ANXA5, RAC1, MMP9, CCR7, NFE2L2, SOD2, PRKCA, ALOX5, STAT1, CREB1, CCL5, HLA-DRB1, PLAU, CCR3, STAT3, TIMP1, INS, TBX21, TP63, SP1, TNF, PPARG, HSPA1A, IL15, BAX, CYP2E1, FADD, KIT, CDKN2A, HRAS, BDNF, PTPN22, CD40, PARP1, CFLAR, MDM2, NFKBIA, TBC1D24, EGF, CDKN1A, CTLA4, CASP3, ITGAM, IL2, CSF1, JAK1, TP53, IL18, G6PD, AS3MT, ZNF750, GSTP1, CCL3, NAT2, MPO, CASP1, MCL1, IL4R, GAPDH, IL5, PIK3CG, EGFR, IL6, EPAS1, MAPK10, VCAM1, JAK2, CCND1, IL1RN, NQO1, BRAF, IFNA1, ERBB2
Column: Table_4.XLSX-disease-FLG
Caption: Click here for additional data file

Genes (61): CXCL8, CASP3, ITGAM, PARP1, EGFR, MMP9, IL4, PPARG, IL10, IL6, PTGS2, CREB1, MAPK3, SPP1, IFNG, MDM2, TNF, AKT1, IGF1, MCL1, CYP1B1, IL1B, CCND1, IKBKB, JUN, IL2, TP53, MAP2K1, MAPK14, ALB, NOS2, BAX, FOS, CYP1A1, PRKCA, BCL2, BCL2L1, AHR, SP1, TNFSF10, NFE2L2, CAT, F3, FAS, MMP2, CCL2, ABCB1, IVL, IRF1, MPO, CDKN1A, STAT1, VEGFA, INS, ICAM1, CYP3A4, CXCL12, TGFB1, MAPK1, ESR1, HMOX1
Column: Table_4.XLSX-交集-RARA
Caption: Click here for additional data file

Genes (29): MAPK3, IL10, VEGFA, IL1B, AKT1, CXCL8, JUN, FOS, IL4, TNF, IL6, IL2, CREB1, CDKN1A, EGFR, MAPK14, IFNG, BCL2L1, CASP3, NOS2, TP53, BCL2, MAPK1, TGFB1, SP1, STAT1, CCL2, MCL1, ESR1
Column: Table_1.XLSX-Sheet1-gene; Table_6.XLSX-core_gene-coer_name
Caption: The original contributions presented in the study are included in the article/**Supplementary Material**  Click here for additional data file

Genes (58): JUN, TNFSF10, TGFB1, EGFR, MCL1, INS, CCND1, CYP1B1, IL6, PARP1, VEGFA, CREB1, ALB, CYP3A4, SP1, NFE2L2, TNF, CYP1A1, MMP9, IRF1, HMOX1, ESR1, TP53, MAPK14, IL1B, BCL2, PPARG, CXCL12, IL4, BCL2L1, ICAM1, IL10, BAX, AHR, ITGAM, CDKN1A, IKBKB, RARA, MAP2K1, IL2, MAPK3, IFNG, PRKCA, IGF1, STAT1, FAS, MAPK1, CASP3, ABCB1, CAT, FOS, CXCL8, AKT1, MMP2, NOS2, PTGS2, CCL2, MDM2
Column: Table_6.XLSX-string_interactions_short_tsv_d-name; Table_6.XLSX-string_interactions_short_tsv_d-shared_name
Caption: Click here for additional data file

Paper: PMC9171494
